Paper: PMC6250716
Gene lists read by software from the paper's tables and supplementary files (Rummagene). Names were converted to human gene symbols, whatever the organism studied; row order is not kept.

Column: 41598_2018_35417_MOESM1_ESM.docx-1-GENE
Caption: independent tumors harvested from four non-treated (PCAP-1–4) and four degarelix-treated (PCAP-5–8) mice (Supplementary Fig. **1A**)  Supplementary File
Genes (6): AR, KLK3, CCNB1, PMEPA1, CDK1, HPRT1

Column: 41598_2018_35417_MOESM1_ESM.docx-2-Target
Caption: independent tumors harvested from four non-treated (PCAP-1–4) and four degarelix-treated (PCAP-5–8) mice (Supplementary Fig. **1A**)  Supplementary File
Genes (85): GBF1, IDO1, CDK2, PLK1, PIK3CG, ESR1, BCL2L1, SLC6A3, SCD, DNMT1, TOP2A, CASR, PRKCA, ITK, DHFR, TLR7, AKT1, MAPK8, IKBKB, BRAF, SPHK1, SYK, FLT3, IMPDH1, XIAP, ADA, PDGFRA, RASAL1, ADORA1, POLR2A, GPR119, GSK3B, BRD4, PDE10A, BTK, PIM3, LCK, PNP, ADRB1, ACE, PTP4A1, MTOR, HDAC1, CHEK1, BIRC5, CFTR, WNT5A, MMP1, OPRL1, PRDX1, ERBB2, JAK1, SRC, PRKDC, EGFR, USP10, ATR, CDK4, PIK3CA, TUBB, MAP2K1, P2RY12, TOP1, STAT3, FLT1, NFKB1, WNT1, PPP1CA, TRPV4, PSMD1, ADH1A, TXNRD1, NDUFAF1, ICAM1, WEE1, MALT1, RPS6KA1, PGR, TYMS, CDK1, CYP51A1, HSP90AB1, HIF1A, PDE5A, USP2

Column: 41598_2018_35417_MOESM1_ESM.docx-3-Target
Caption: independent tumors harvested from four non-treated (PCAP-1–4) and four degarelix-treated (PCAP-5–8) mice (Supplementary Fig. **1A**)  Supplementary File
Genes (6): AR, PARP1, AURKA, WNT5A, AURKB, WNT1
